Paper: PMC12077908
Source: Rummagene, which extracts columns of genes from supplementary tables. Genes are given as human symbols even where the study used another organism, and not in the table's order.

Column: jci-135-183941-s132.xlsx-Sheet1-Table_S2_Selection_of_protein_involved_in_Pyroptosis_signaling_and_measured_in_CSF
Genes (8): NGFR, IL1R1, RHOA, PRKAR1B, TNFRSF11B, PRKACA, TNFRSF1B, TNFRSF1A
